Gene lists read by software from the paper's tables and supplementary files (Rummagene). Names were converted to human gene symbols, whatever the organism studied; row order is not kept.

Genes (11): EP400, ZNF687, SPEN, RELN, KIF5B, NSD3, AKAP12, NOTCH1, PPP2R1B, NCOR2, AKAP9
Column: 12885_2017_Article_3716.nxml--Gene
Caption: Screening for typical mutations of serous ovarian carcinomas found that CAISMOV2**4**  Gene mutations without SNP location record and with high alteration frequencies in CAISMOV24 cell lineAKAP9HIST1H1D, HIST1H2APS3AKAP12SPENNCOR2EP400ZNF687NOTCH1HMGA1, C6orf1WHSC1L1KIF5BPPP2R1BRELN

Paper: PMC5683553
